Paper: PMC12109277
Source: Rummagene, which extracts columns of genes from supplementary tables. Genes are given as human symbols even where the study used another organism, and not in the table's order.

Column: biology-14-00505.nxml-Table_3-Unnamed_0
Genes (7): CCL2, IL4, IL17A, IL1B, IL10, IL5, IL6
